Paper: PMC4550850
Source: Rummagene, which extracts columns of genes from supplementary tables. Genes are given as human symbols even where the study used another organism, and not in the table's order.

Column: srep13474.nxml--Kinases
Caption: cpm with seven protein kinases, including ROS1, HCK, ABL1, ABL2, JAK3, LCK and TYR03 (**Table 5**)  Activity of protein tyrosine kinases listed using the radiometric assay method. [Y136]WT: PSNSPPYVCYKK. [F136]MT: PSNSPPFVCYKKROS1HCKABL1ABL2JAK3LCKTYR03
Genes (6): ABL1 ABL2 HCK JAK3 LCK ROS1
